Gene lists read by software from the paper's tables and supplementary files (Rummagene). Names were converted to human gene symbols, whatever the organism studied; row order is not kept.

Genes (2248): KLHL27, MGARP, DORIP1, CAPG, PLCL1, H6PD, SMIM14, BCL7A, RASA2, GAL3ST4, STX2, EHD1, ROCK2, CD164, FAM110A, GOLM2, CEBPB, C5, TNFSF12-TNFSF13, NAV1, ECM1, NOTCH2, AKAP11, ADTRP, PHF19, CTSB, RND3, DNAJC13, FBXL3, SBSN, APOL6, SFT2D2, STX12, SGPP1, ADIRF, RCN3, TIPE3, PLEKHA2, C1orf216, RACGAP1, SMG9, HP1BP3, COLGALT2, POLH, PVR, EPGN, GPR55, SMAD6, ABCA9, TRIM6-TRIM34, VANGL1, TBC1D25, SRGAP2, LCE1E, THBS2, HPCAL1, SQOR, DEGS1, EFEMP2, INSIG2, CTTN, RSU1, ITGB3, ACVRL1, INIP, ZBED6, CERCAM, RETSAT, SSX2IP, ERLIN1, IRAK2, CREB3L1, PAX3, SIM1, ASPM, ACSL5, RIN3, KCNS2, TRIM25, LY6K, SLC35E4, PPARD, TCF19, SEC23A, OAS3, MMP3, CD47, SMTN, FBXL17, PCDHGB1, ADCY9, MFSD6, MALL, NAGA, SEC31A, TLN2, CLMP, AAMDC, GPR4, SNX3, MEIS1, TANK, PALM2AKAP2, ABHD15, SSPN, TAX1BP3, RIN1, C1QTNF5, TMEM167B, DDX60, NR1D2, GPSM3, FBXO8, FRMD4A, ARPIN, CCP110, NCSTN, FOXF2, LOXL2, GNG2, FAM111A, HEG1, ACOX3, ACTN4, SEC22B, TMEM106A, ZBTB47, FCHSD2, FRMD3, KCNMA1, TBX18, BCL2L2, CAT, FAM168A, DAB2, IL1R1, GOLGA3, DOCK10, CCNG2, GANC, DPY19L1, CAMTA2, LMO7, HSPB7, ANKMY2, LAMP1, HS3ST3A1, ELL2, FBLN7, NENF, BCL2L1, PCYT1A, TICAM1, XRN1, RASGRP3, PLEC, RASA3, TGFBR3L, NTM, GALNT15, CYS1, ZNF800, FAM167A, XRRA1, CYLD, TMEM263, P2RX4, ESYT3, CALM2, CTSA, TANC2, CRYL1, IKBKB, RIPK1, ARL6IP5, GBP2, ZNF25, OSBPL3, TMEM47, EVI2B, LIN54, NID1, IRX1, SSC5D, SASH1, GNG12, DPP9, CPTP, ADRA1B, DMXL2, TMED5, ANAPC13, SNX1, BMAL2, TMEM200A, ZNFX1, ANXA2, SDCCAG8, MOK, RAB7A, ASPH, BMPR2, WSB2, NIPSNAP3A, ESM1, FAM89B, SYDE1, MKI67, ACKR4, ARHGAP21, PRKG2, ZFX, BMP2K, SHCBP1, HCFC2, ATOSB, HOXC9, P4HA2, RUNX3, IL17RE, NAGLU, SKA1, KMT2E, DOP1B, PHC3, HRAS, FBXO16, SPRYD3, BDKRB2, HOMER3, MED31, TXNDC5, CYGB, FAIM2, OPTN, NIBAN1, GAS2L1, LPGAT1, LOXL1, TRAF3, SOS2, ANKRD2, PCDHGA8, ZBTB38, HGF, CEP55, SERINC1, SLC14A1, NR2F2, CYB5R3, IFI44L, EVI5L, TSPAN10, NDNF, OLFML2B, TWSG1, CNST, ASF1B, SLC25A46, ADAMTS6, USP12, P4HA3, RIPOR1, SEPTIN7, LRRC57, MBNL2, SAMD9, MYEOV, SURF4, SIPA1L3, FAM107B, RBL1, GRAMD1B, CCDC93, RASSF8, CDC42EP1, RFTN1, B3GNT9, ZYX, MAMLD1, KCNQ5, ACOT9, CIT, SPRED3, SPC24, SPOCK1, TTC33, GLIS3, CCBE1, OSGIN1, MGAT4B, NECAP2, ENOX1, FLOT1, ENTPD4, IL13RA2, HLCS, PTPN22, ARID5B, DKK3, TADA3, PRKAA1, MPRIP, IRAK1, TRIM56, PPM1M, DSEL, CENPI, SDF4, ZNF518B, BROX, PLXNA4, SNX14, PLXNA2, SYNPO, GLUD1, TRPC4, IGFBP4, FAM120B, EIF5A2, NRGN, KRTAP1-1, TIMP1, NBEAL1, SERPINE1, PACS1, TMEM50A, GPRC5A, CD44, SH3KBP1, IRX3, CCDC85A, ELF4, G0S2, MYO9A, FCRLB, SCARA3, SLK, KRTAP1-5, IKBIP, GMPR, FN3KRP, FLNA, CSRP1, ITPRID2, RHOBTB3, COL8A2, TRIM68, THBD, GTF2IRD2, CPNE7, RUSC2, PTGS1, DENND5A, ALPK1, PDE8A, CAVIN3, NPB, LPCAT2, LMBRD2, ITPRIP, PRICKLE2, NF2, SATB2, RELN, DPYD, CSF1R, INSYN2B, GNB4, LAYN, VAMP4, SMAP2, UACA, PTPN18, SRFBP1, RAB31, DOK1, KATNAL1, PRNP, CCDC82, APOBEC3B, KANK2, PDE4A, AK5, STEAP2, COL16A1, CEP112, CYTH3, RBM24, SCFD2, AMFR, PXN, FOSL1, ERAP2, BACE1, LPXN, GMPPA, ADCY7, SRGAP2B, HYI, SGMS1, CALU, TRAF3IP2, APOL3, PDCD6IP, SCML1, SEC14L2, WDR76, GEM, SEPTIN1, GREM2, MMP1, C11orf68, JDP2, CPXM2, ARB2A, VAMP3, SERPINE2, LAMP2, BCAR3, FPGT, CEP15, SDC4, TMEM131, SNTB2, PAG1, SYNE1, GBP3, SCRN3, PRR16, SPAG4, TENT5A, OPCML, DKK1, PPP1R9B, PCDHGB2, ULK2, NAAA, CSMD2, ANKRD42, PLIN3, GTSE1, TNIP3, NFASC, NCS1, TPST1, B3GLCT, CCDC85B, ERI1, SMAD9, MMP12, SHROOM1, B3GNT8, BAG3, CRLF1, ZNF521, MAN2B2, ITPRIPL2, ATAD2, COL6A2, TEX261, SPAG1, PRDM8, PCDHGA1, SYNJ1, GOLGA1, SLC28A3, ANXA11, TTC3, RAET1G, APLP2, UHMK1, ARHGAP1, TAOK3, ABCC3, GNB2, PRSS3, FBXO48, SH2D4A, SUMF2, MARCHF3, BMERB1, PLAC9, SLC1A4, GLIS1, NBPF10, PRR5L, FGF7, TULP3, LACC1, UTS2, HSPB6, NAALADL1, YY2, IL11, STEAP1, PTGER3, F10, DTYMK, AP5S1, AKT3, CRYBG3, CCIN, RAB32, KCTD21, CLDN11, MYL12B, PCDHGA11, CLOCK, FAM209A, FAM20B, CKLF, HSPA12A, WIPF1, GALNT6, HIVEP3, NTNG1, TNFRSF1A, TOR1AIP1, NUF2, VPS29, CAPNS1, ZHX1, SRPX, RDH5, RAB2A, TMEM120A, MAP3K3, LYPD6B, DCSTAMP, ABCA5, NDP, BNIP3L, PLEK2, EFCAB5, TTLL11, RABEP2, CCDC191, PRKAR1A, ADK, BIVM-ERCC5, TBC1D20, FLNC, SLC17A5, MEF2D, KCTD10, CCDC80, SLC43A3, SECTM1, HOXB2, SYTL2, ALAD, NTAN1, MTDH, KAT2B, AGPAT2, NRG2, PSG11, PKIG, ECE1, NUDCD3, APCDD1L, MTSS1, SEPTIN8, KDELR3, FAM120A, CENPB, ZMYND11, CDCP1, MAPKAPK3, FAM20C, SNTA1, ARHGAP10, RIOK3, PRKAG2, C3orf18, C2CD2, STX4, GIPC1, HMOX1, SNX6, PCDHGA2, MEGF9, GTF2H5, NIPAL2, TTPAL, NBPF26, BMPER, TYMP, LIFR, FAABTP, MPP3, TK2, STX7, C9, KRCC1, SGCB, GALK2, TBC1D19, LRRK2, COMT, TMEM156, GBE1, AHNAK2, SH3RF1, SHOX2, PLAU, FAM50B, CDH20, SHC4, AGAP2, WDR1, AKTIP, CCDC200, APBB1IP, PTX3, NAV3, RASSF1, PHLDA2, AK1, MSX1, BDKRB1, DUSP10, TLR4, DSTYK, NDE1, MACIR, TBX5, TCTA, FN1, MTSS2, SNAP29, CMPK1, ARHGDIA, IFNGR2, FIGNL1, AHR, ZHX3, TBC1D5, CIB1, PAPPA, AP1M1, HERC3, FEZ2, SFXN3, SELENOM, HELZ2, PARP10, RAP1GDS1, PPP3CB, TNFRSF1B, IL15, CDADC1, EFCAB14, DRAP1, ITPKA, UEVLD, ETHE1, MMRN2, TRNP1, MEIS3, STARD13, HERC4, CCDC89, ZBTB41, NUMB, SPACA9, DNASE1L3, ITPR3, GPSM2, DLGAP4, SLC25A43, ADRB2, RAB36, PAPSS2, PFKL, CIDEA, MOXD1, LTO1, TBL2, CCDC9B, ADAMTS2, CNTN3, CD99, GPR68, PSG7, NR2F1, TCEA3, MGAT2, CAV1, TREM1, FKBP15, HECA, ATP8B3, PER3, EDEM1, CTSL, FSTL3, NTSR1, IRX5, TPM4, GNG11, PCDHGA9, MSRA, CDYL2, FMN1, TBXA2R, BTG1, UBE2E3, HBEGF, NEK10, RTP4, FOXC2, MMUT, KLF2, ATP8B2, RAP1A, BIRC2, CCN1, AHNAK, RTL8B, FGF1, SYT11, GABBR2, ANG, ERCC5, RTL8C, PTGER4, STXBP6, SLC2A4RG, CCDC92, GSDME, LIX1L, PML, TXNRD1, CD82, SYNM, NRIP3, ROBO4, AMPD3, BCL6, STYK1, JMJD6, CSF3, MITF, PLEKHG4, AGPAT3, BCL2A1, GPATCH11, CLEC11A, RAB11FIP5, ABI1, SYNJ2, STK3, HERPUD1, TNRC18, THSD1, RASA1, SPRYD7, TPM2, VDR, ITGA5, RAB1B, CAPN1, DYRK3, EPAS1, EVA1C, ASB8, PHETA2, MT1E, BNC1, KLHL41, SERTAD2, AKAP6, CIITA, MELTF, TGFBR2, CTIF, CAMK1, TGFB1, EVI2A, TACC1, LRRN4CL, PODN, ZFYVE28, MMP10, RP2, FOXF1, UFM1, CAP1, DDIT4L, YIPF5, GNAI2, GON7, BBS2, PAM, MED8, GLCE, FBRS, RBMS2, C2CD2L, DAZAP2, CTSZ, SLC2A10, SYNC, TBX2, ASAP2, SLC66A3, PDK1, MED10, TIPE1, TOR1B, ATP6V0E1, NBPF9, CC2D1B, CYB561D1, SNX21, BLVRA, TRPM4, STAG1, TBC1D10A, SLC35D1, WASHC3, FKTN, PDE4DIP, IGIP, SSH1, PCDHGC3, ZNF536, PSG8, USP47, UTP25, LOX, RNF19A, TNFRSF10D, CCSAP, IL4R, CAMK2D, PEX11B, RAB27A, TMCC3, ACTN1, RETREG2, BRI3, ENTPD5, PXDC1, CDKL1, PBK, PSMB9, RB1, ATL3, NPHP3, ADAMTSL5, GCLM, KLF6, NKX2-6, SRPRA, MAN1A1, TMEM17, MAFK, SAR1B, ARPC1B, STS, CYBRD1, MXRA8, CKAP2L, S1PR3, HIVEP2, SSTR1, CHRM2, IL10RB, CBX7, CLIP4, CLIC1, VIM, NIPAL3, SAMD9L, SEMA3C, PRKD1, BEAN1, CANT1, MEF2A, RGN, SMURF2, PEX11A, ARLN, CNTROB, KIFC3, IDS, MAB21L1, MYOF, PDIA5, POFUT4, EMP3, PMM1, IFIT5, TMCO4, LHFPL6, ZBTB21, CLEC14A, P3H3, PCNX4, KLHL36, TRIOBP, ERFE, FKBP1A, ENPP2, OGFRL1, AP3S1, MBTPS2, ALDH1A3, CNEP1R1, RIC8A, SIGLEC15, MAP3K6, RBPJ, CLGN, RER1, ARHGAP29, GLE1, TMEM158, IFNAR1, HSD3B7, KRTAP2-3, SUN2, CFB, LRRK1, NRG1, PLA2G15, SPRY2, PURA, ANGPTL4, SPSB1, SLC1A1, NABP1, CPED1, C9orf40, TNFRSF6B, TBC1D23, RHOC, FAH, RNASE4, LRP12, POGLUT3, METRN, ANPEP, IVL, TCIRG1, STN1, CLIP1, LDHA, PPP2R3A, PARP3, ESYT2, KIF13A, DCTD, ARHGEF17, TRADD, XYLT1, LRRC32, HSDL2, SEMA7A, PINK1, CEP41, CD68, CD59, TUBB4B, PIEZO1, PTGFR, ADAM12, MAPKBP1, LIMA1, MFSD1, TTLL7, BTBD9, GAS2L3, TIMP2, CD63, KRT34, COL6A3, SPAG9, GHR, TGFB1I1, SHANK1, NIM1K, CAVIN1, NFIX, RCAN1, TRAM2, CAMKK1, TTL, MPC1, BLZF1, CAB39L, PTGIR, TNIP1, COMP, SLC31A2, GOLIM4, EHD4, MSANTD3, TANGO2, MAP1A, SCMH1, RAB22A, PITPNM2, ARFGAP3, TENM4, RHOA, SCUBE3, MANEA, SAMD4A, POLK, KIFBP, DUSP14, SGIP1, COL8A1, ABCB10, TRAPPC1, PFKP, STEAP1B, LRP1, SLFN5, CFAP54, IFFO1, NSD2, ATP11B, PHTF2, HOXB3, CNGA3, MYO9B, H1-0, ADGRE5, VKORC1, CTBS, TEX2, RUNX1, CPD, JCAD, GALNS, MBOAT2, AGTR1, PIGB, CCR10, UBXN11, PPFIBP1, HAS2, TCEAL1, ANXA7, E2F7, GPC1, MILR1, CRACR2A, C11orf91, ADGRG1, MYDGF, SLC25A51, CCR7, ANO3, ARL2BP, UBASH3B, PLCXD3, RBFOX2, APOBEC3A, PLOD2, PTPN14, SLC9D1, AAK1, PPARA, CTSO, PIGK, THAP10, PSD3, MSRB2, C12orf75, LYSMD2, DMC1, TP53INP2, RAB5C, DOK5, DDX60L, KNL1, TPD52L2, ABHD5, DOCK11, CD151, TINF2, MECOM, PCDHGA5, COPG1, PPP1R15A, IKZF2, FAP, CD99L2, ATOH8, ESD, RHBDL2, CHPF2, KIAA1549L, TCP11L2, C1orf21, HAND2, CIC, HOXC8, NKX3-1, TEX30, PLA2R1, RRAGA, NCEH1, AOX1, NFAT5, PTTG1IP, FYCO1, ARF1, GJA3, VPS26A, CCDC74B, PCDHGB5, STOML1, BEND7, FST, KCNIP3, LOXL3, DNAJB4, LMF2, DAP, DCLRE1B, ALDH3B1, CPLANE1, PTP4A2, CKAP2, BTBD6, EXT2, ZSCAN20, WWTR1, LCE2A, ZDHHC2, MR1, MDFIC, TCEAL3, SETD7, CDKN3, LMNA, DCAF6, PEA15, CCDC22, SLC4A4, ARHGAP24, EMILIN2, SEPTIN11, P2RX7, DUSP5, CLN5, WNT5B, PRTFDC1, SLC20A1, LRRC66, SOAT1, ASPA, WHAMM, TRMT9B, GINM1, SH3TC2, P2RY6, GBA1, CNTNAP1, CREBRF, RELA, COPRS, FHAD1, NGF, DNAJC25-GNG10, GNG10, IFITM10, ODF2, HOXB6, TMEM214, PDCD1LG2, CORO2B, CA12, VPS35, PRKCA, EZH1, FPGT-TNNI3K, PLS3, HPS1, TNFSF12, IL15RA, PCDHGC4, TRIM34, TBC1D9, LTBP2, POC1B-GALNT4, MAST4, IFIT2, EVC, FOXD1, NHLRC1, TLN1, PARP4, GPNMB, GDNF, ENC1, ACOX2, WDR31, ZNF654, TRIO, SZRD1, GNA11, FGF14, PCDHGB3, SUSD1, SNX19, ERMAP, STING1, KRT7, ERRFI1, PXK, OPN1SW, WNK4, SERINC3, CTHRC1, TBC1D10B, PPP3CC, SRGAP1, MTMR6, ALG14, ERLEC1, DCBLD2, SEC61A1, MC1R, TRPC1, STARD5, FZD6, AGA, NAA20, VASN, MOB3A, SNX9, ACSS2, PRC1, TMEM71, ANKRD13A, HGSNAT, LYST, TAPT1, DIRAS3, TMEM87B, FILIP1L, DENND4A, WDTC1, RBL2, PDE7B, ANKRD54, TGFBR3, P4HB, GALNT10, RMC1, PCDHGA7, GLT8D2, LCE1D, PJA2, HM13, PCDHGA4, USP40, SSR3, SNX29, ABLIM3, OXR1, LARP6, HSPB1, SP110, ADI1, FAM91A1, STK17A, CNRIP1, PRCD, FOXL2, CEP128, HEXB, IQGAP1, KIF5B, HLA-E, EGLN1, PCDHGA10, ZNF497, IRF2, CDK19, TNFSF13B, ATP2B4, ACTR2, SH3GLB1, REEP3, FNDC3A, PSG2, SKAP2, CLCF1, MICAL2, CDC50A, KCNJ15, CTNNAL1, TRAF6, PTPN21, SMAD3, SMIM29, ATP2B1, MSN, UBL3, OSBPL6, CFH, ATP8B1, POLR2L, ERBIN, FMN2, PLD4, DDAH1, NRN1, PSG1, ATF6B, BHLHE41, FYRD1, SERINC2, PTPRQ, TOX2, EVI5, ENDOD1, STAMBPL1, LGALS1, MCFD2, EPG5, GDI1, SPEG, RPS6KA3, SCYL1, IL16, KRT81, CAPZA1, CETN2, GPR180, STEAP3, PCDHGB6, IRAK4, IL17RC, RIPK2, SH2B3, CIMIP2A, JHY, NFIC, SMAGP, EVA1A, SPIRE1, PIK3R1, POU2F2, IKBKE, SLBP, SNX7, RBM43, CEP164, CATSPER1, RAPH1, DCK, ITGA10, MAP4, NEDD4, TMX4, CHMP3, CDKN2D, MAVS, EHHADH, MATN2, SACS, TFPI2, TRIM8, SMPD1, DTX3L, CRIM1, AXL, ERCC6, ADAM8, SAP30L, RNF11, SMC4, CFAP20DC, CD22, CASP7, FGF5, PXMP4, FCHO2, TSPAN4, EBF3, HOXB8, RECK, NBR1, SRXN1, CTSS, CEP170, RABGEF1, SPOCD1, VEGFC, FJX1, CAMK1G, COPB1, FXR2, MORC4, PRDM4, IL36R, LTBP1, AHRR, TWF1, ERO1A, SPPL2A, NCOA6, STK17B, BBS5, BTBD1, COMMD8, FAM120C, ADAMTSL1, PNPLA8, PIWIL4, B4GALT1, RGMB, TMEM185B, TMED7-TICAM2, RRBP1, DLX1, SERTAD1, LETM2, ARSJ, CLEC2B, RGS17, ZBTB4, PSD4, NUCB2, HACD4, PLAT, JPH2, SCOC, SLC37A2, RTF2, MGAT1, HSD17B11, TMBIM1, EPOR, LNPK, COL13A1, KCNN4, ZNF516, RPS6KA4, C8orf48, ITGB1, CEP295NL, COQ10B, CRTC3, NDEL1, DRP2, PRRT1, RNF6, CCNDBP1, SMARCD3, SERPINB8, NXPH4, APPBP2, FAM114A1, ELOVL1, PLOD3, SEMA6D, MED13L, MAP3K5, DNAAF9, PPP1R18, ALCAM, DCLK2, FBLN5, SERPINB7, DTWD1, MICA, DUSP18, SIRPA, NEGR1, LRRC8C, NR3C1, IFIT3, INPP4B, MEGF6, PIGT, SLC16A4, KCTD9, CRAT, RAB23, BIVM, ATF7, C1QTNF2, CALCOCO2, MEAK7, PSG9, RCAN2, MAP3K7CL, GPR155, FBN1, TBX3, PLPP4, ZNF395, TMEM43, MAPK1, ELF1, GSTO1, SEL1L, VEGFA, BCL7B, STIM1, ITGB1BP1, SLC4A8, STX1A, SYTL3, SH3BGRL3, SLC49A3, HGS, TENM2, SOCS5, DENND3, PCDHGC5, CLTB, OSBPL5, XYLB, MVP, CNKSR3, TMBIM4, RNF213, BPNT2, SBDS, MYO1B, ABL2, TNFRSF11B, TIGD6, BORCS7, CSGALNACT2, PCGF5, ARHGAP22, SLC35B3, TMEM107, EXT1, RFX2, CDKN2C, ARSB, SLC8A1, PTGES, IL12A, MYL12A, MSRB3, ABCA6, CCDC71L, MAP2K3, CKLF-CMTM1, GLIPR1, ZNF367, ADAM9, STXBP5, FRMD6, NT5E, GBP1, MAMSTR, BBS7, RIBC2, SLC16A7, NAALADL2, C6orf89, MAGI3, ABI3BP, CDA, FOXQ1, DPF3, TMX3, CRELD2, KLF14, APPL2, STPG1, TIMP3, IL7R, FOXL1, BLVRB, FLT3LG, GLIPR2, IL6ST, RHCE, APBB1, NLRP1, TBC1D8B, NPR2, AEBP1, ZNF804A, PLPPR2, BAG2, ZEB1, LATS2, TRPC3, DUSP3, CATSPERE, SLC26A4, PRADC1, MAP7D1, TESK1, MYL6, SLC39A13, SNPH, EPS8, BCL7C, FAM161B, TBC1D2, ENTPD6, ASAP1, DIAPH3, TCHP, NIN, TRIP11, PREX1, ARF6, PCDHGA3, OSTF1, MYH15, MYADM, INHBB, PPDPF, SGCE, ZC3H12C, SLC9A9, CLXN, EFHD2, SYNE3, NRSN2, IDNK, SCCPDH, TOMM34, INKA1, AJM1, TGOLN2, KCTD18, SGTB, FHL2, IQGAP3, TMOD2, KIAA1328, ADAMTS1, SCARB2, BCAP29, FAM47E-STBD1, ADD1, FSTL1, OGFR, MINDY3, SIRT2, RFX8, KPRP, CAPN2, FZR1, SMIM3, SELPLG, PCBP4, PRKACA, ZFP91, MGST3, BIRC3, NAB2, SLC6A17, PRRX2, RGS4, SP6, PSG4, A1BG, TUT7, SLC9A7, NQO1, PHKG1, SNX15, ARHGAP18, KRTAP2-4, RCN1, IL33, TMEM184A, TRAK2, CNIH3, MAPKAP1, IL13RA1, JUN, SEC22C, AKT1, S1PR1, JOSD2, UBA7, TEX264, VSTM4, KDM1B, NSF, CUBN, GAS6, SLF2, FCRLA, FAM180A, STAM2, SLC35G2, PYROXD1, ID2, H2AZ2, ZFHX4, TBC1D12, ABHD14B, NBPF14, ENG, GOLGA2, HOOK3, KIAA0513, FNDC3B, ITGA2, CBFB, SERPINB10, TSC22D4, MYPN, VAMP5, MGLL, TRHDE, IRS1, GRIA3, IFI44, COTL1, SIRPB1, MYO5A, MYO1C, SNAI2, ACTR3, ELK3, SMIM10, KIF23, CEP57L1, DMRT2, CCDC107, KREMEN1, KY, JAM3, CAST, GPR157, SOX9, KRR1, SLIT2, LNX1, SPATA21, SMCO2, CFL2, BNIP3, PLAUR, SLC22A4, FURIN, MXRA7, RIN2, TP53I13, PITRM1, MYO7B, TNS1, PRLR, USP53, ASL, VPS13C, OGDH, COPS7A, SLC16A3, ITGBL1, PHF11, FUCA2, CD109, NMT2, MAPK3, MAP6, DCBLD1, IFNAR2-IL10RB, RSPH3, PIK3CA, ATOX1, ADM, PLEKHM1, EMP1, RAP1B, RECQL, CORO1C, TBC1D2B, SOD3, TXNDC11, SLC38A10, RNF24, C19orf12, TMEM171, APBA1, POPDC3, TMEM54, FRYL, MYBPH, CYP4V2, HOXB5, MT1M, VEGFB, RIPK3, LCE1F, FIP1L1, SCD5, MAP3K20, PPP1R3D, ZBTB7A, ABCC9, TICAM2, KDELR2, SGO2, ARHGEF6, AMOTL2, UBE2Q2, ULBP2, MYLK, PDLIM2, PCDHGB4, LPIN1, CITED2, SGCA, P4HA1, IL24, CDC27, LYPD6, AMOT, GBF1, TSPAN5, TMEM62, PPP1R11, ARPC1A, MPP4, HFE, MME, DNAH10, DDR2, FUT8, FZD8, ANXA1, FAM219A, RNF182, PLA2G5, ASH1L, MTCL2, TMEM9B, SERPINB2, HDLBP, PRKCD, CCNE2, BEND6, ARHGEF28, SMARCA2, AK3, GPAT3, FNIP1, TMF1, FAM151B, PDE1C, GSK3B, FBXO33, VIT, SH3BP5L, KRT15, FOXJ2, ACSL4, DNASE1L1, EBF2, ATP9A, QSOX1, GPAA1, ANXA5, ARHGEF12, NAGK, ADGRL4, STAT6, EEA1, DOCK5, FICD, VGLL3, XDH, TMEM119, TXNDC15, TAF10, MAFF, MMP14, RAD9B, LRRC15, JAK1, HOXC4, NIPA1, ZCCHC24, CCND3, KIF7, TMEM255B, ERGIC2, ARSI, ST3GAL3, PSCA, CCSER2, HS3ST3B1, CUL4B, NFATC4, IFI35, CD274, GRP, GPR161, OSTM1, TRPA1, RHOG, MAML2, TGM2, NAGS, TNFAIP1, COL15A1, C5orf24, POLE4, RAB3B, ERGIC1, EHBP1L1, RNH1, SPACDR, NEK7, PSG5, PCDHGB7, DUSP1, CASP4, RRAS, FITM2, TNC, EDEM3, NEURL1B, RBMS1, ZMYND10, PDGFRA, PHF20L1, PLEKHN1, ABCA8, STARD8, IRX2, NIBAN2, ECI2, RALB, TPP1, LRP10, SLAIN2, PRSS53, TFEB, SHISA4, NR1D1, RMDN1, CXCL8, BTN2A1, MET, LRRC46, RHOBTB2, ERAP1, HOXC6, UBE2B, SUCLG2, CCND1, SLFN11, TK1, PSME1, TAGLN2, PLP2, GRAMD1C, GALNT4, ACP7, IFNE, MDGA1, CCDC15, METRNL, CMTM1, CPPED1, TRIM3, GPR135, TDRD7, PLOD1, DHX58, DNMBP, EHBP1, URGCP, CLVS1, LRP11, GREM1, NT5DC4, REP15, MTPN, GLTP, AP2A2, CARD6, PPM1F, TIPARP, TRIM55, KCNK2, MBNL1, CBR3, HTRA1, CPNE3, DVL1, ABHD2, PERP, DSCAM, HIPK3, TBC1D9B, MAP4K4, CA5B, XAF1, POFUT1, ARL4D, MALT1, UBE3B, ZEB2, CKAP4, CMKLR2, FAM114A2, MYBL1, WNT2B, IL33R, HMSD, STC1, PBX3, TCTN2, CUEDC1, C1GALT1C1, RNF14, GPER1, REXO5, CAMK2N1, DRAM1, ACBD5, ANTXR2, PCDHGA6, CPLANE2, CEMIP, SERPINB1, CDC42EP3, PHC2, CCN5, PERM1, TRPV2, CD248, ZNF148, PSG6, CPA4, F2RL2, ANLN, IL17RA, PRMT2, NLRP10, FAM241A, TUBGCP2, PRKAG1, TCF7, MOSMO, KIAA1614, ACE, MBD2, SDC1, DHRS7, TMOD3, RAB14, PPP1R3G, TAGLN3, TEF, UBC, MARCHF4, DOCK7, HTR2A, SLC1A2, ITGA8, DIPK1A, VEPH1, HOXC10, ADAMTS4, CALHM2, PRKCE, POMGNT1, UAP1L1, SAMD3, CXCL12, MLPH, SLC25A30, DDO, SHOC2, TLR6, CLIP2, RRAGC, SCP2, ANXA6, CPEB1, OSR1, RALGPS2, MRC2, INHBA, CCM2, FOLR3, TERF2IP, BAD, SP140L, TEAD1, MYH9, PAQR5, PITX2, PDLIM5, LRRFIP2, CALHM5, SP100, RNPEPL1, PRRX1, DYNLT3, EHD2, SRGN, ANTXR1, SHISAL1, NRP1, IGFBP3, CAV2, NTF3, CDK15, LNPEP, RAC2, UAP1, ELFN2, VPS9D1, KCTD4, ZNF185, PNPO, SNX25, MPC2, RABIF, AP1S1, PARVA, SLC35F5, CSPG4, ILK, DENND1B, TGFBI, SEMA4F, CDK17, ITGA3, LAMB3, TNFRSF12A, DLC1, NDRG1, ARPC2, SLC25A24, SCN1B, SRGAP2C, MYOZ2, THRA, PAX6, DCTN3, RTL3, FOXD2, RTN4, SRPX2, COXFA4L3, ARPC5, MT2A, BMP6, TFAP2C, TFPI, BAALC, LYL1, CTF1, PSMD2, SEC22A, PICALM, IQCE, FBXO43, WIPI1, GIT2, GNS, KLHL29, WDR47, CFAP251, OPHN1, LOC124902694, GNGT1, SPA17, SLC35B2, PLXNA3, NEK6, ACSL1, SAMTOR, FHOD3, HPCA, PKM, NPR3, BICC1, DECR1, FKBP7, ADPRHL1, SLC7A1, PAMR1, GLRX2, KIRREL3, TOM1L2, PI4K2B, ADCK2, TCAF2, MRGPRF, FKBP1C, SDCBP, SANBR, SLC41A2, TMEM50B, ALPK2, CRISPLD2, INSC, PDZD11, ROPN1L, CFAP299, SORBS3, KCTD7, PRXL2C, COPZ2, ST6GALNAC6, ITSN2, ADAMTSL4, PTGER2, PIGV, JRKL, TFAP2A, FHIP2B, RAB7B, TWIST2, GNE, MIGA1, NEXN, POLR3GL, UHRF2, PCDHGA12, DNAJC3, ZNF575, EPDR1, SLC10A3, NMRK1, JAK2, CREB3L2, VSIR, NEK11, TUBB6, TMEM127, ADRA1D, DYNC1I2, PI4KA, TGFA, EGFR
Column: elife-71624-supp3.xlsx-Temporarily_downregulated-ID

Genes (743): GSS, MAST2, SH3BP5, JOSD1, IFT38, RAI1, PBX4, PDCD4, RGS11, ZFPM2, SPOP, RAPGEF3, IDH3A, NMI, INCA1, LAMB1, PLEKHG5, HR, ARHGDIB, ARHGAP6, PALLD, HOXA5, DHRS4, GSN, NOG, C15orf61, CHCHD2, CPS1, DOK6, HOXA3, HEMK1, EEIG2, ZNF624, PTPDC1, KLF7, LY6E, ZNF75D, SLC12A6, IL31RA, IRAK3, FLRT2, STAT2, RGS20, TMEM106C, HEXA, FOSB, INPP1, CEACAM19, NPHP4, PI16, PDP1, ZC3H6, KIAA1217, S100A16, TSLIG3C, IFI30, HOXA7, ZNF343, PID1, NFKB1, NDUFAF3, FRS3, WNT3, HOXA2, STOM, ZMAT3, COMMD3-BMI1, KCNE4, GPAT2, CCNH, TRIM69, TNFRSF19, SNAPIN, CASP10, ACAP3, BLOC1S1, CREB5, LURAP1L, CTSK, LIPC, CRTAP, CHST3, COBLL1, PLGRKT, APOBEC3G, PDGFC, ZMAT5, APMAP, TMEM14A, BMP1, CATSPERT, STX11, CACNB3, EXOC1, ZNF688, CTDSP1, LIN37, PCED1A, ETFB, CD302, ARRDC2, FAM50A, RFTN2, BAZ1A, LRRC17, EHD3, LCAT, TLE5, ADAM32, CEP126, EML3, OSCP1, SEC16B, HYLS1, EMX2, MOCS2, FER, NID2, MSC, FBXW5, TMEM220, GGH, ANXA2R, PAX8, KMT5A, STK32B, LRRC23, IFT88, AQP1, ITGA4, MMP19, COL3A1, RWDD2B, HSBP1L1, PLCE1, FAAP24, CHST11, GRK5, FAM228B, NBPF8, NCKAP5, ABTB1, HAND1, EEF1AKMT1, BCL3, DERA, GP1BB, PLA2G4A, SPHK1, RSPO3, LGALS3, PHLDA1, ACADS, AKIP1, B3GALT2, TPPP3, LAPTM5, ORAI3, KLHL22, SMYD2, TSHZ2, ZNF438, LRCH1, CAMK2A, ANKH, TM9SF1, DNAI4, DPT, PRELP, SYTL4, GADD45B, FZD1, LY96, MLKL, NFATC2, F8, CDC42EP5, KLF5, TBX1, ADGRG6, IRF2BP2, GSC, SZT2, TUSC1, BAHCC1, PRR14, B9D2, GPR39, LAMA3, CXCL6, PTH1R, ROM1, BOC, HHAT, TNFRSF14, CXCL3, ANKRD44, FOS, S100A5, SGMS2, JUNB, ZFAND2B, SP9, WDFY4, HOXA13, GASK1B, APLN, PENK, GIMAP2, PLK2, ACVR1, FAM89A, DENND2A, MTURN, NFKBIZ, MATCAP2, EPHA4, DHRS4L2, CAPS2, FAM24B, BMI1, INAFM1, ATG16L2, PTHLH, PTRH1, ELAPOR1, FEZ1, INSYN2A, ZSWIM8, CSDC2, ACTR1B, NFE2L2, ZNF385D, SPESP1, SPRED2, SNCG, CNPY4, KLF9, MLLT3, KCTD12, SMIM43, HOXB4, BRF2, TDRD9, SMPDL3A, CLEC3B, EMP2, APCDD1, ERI2, XPA, CFAP44, MCUB, EOLA1, NFATC1, AKR1C1, NACAD, PLCD1, TNFAIP3, SH3BP4, NUPR1, FXYD5, RCCD1, BTBD19, PLSCR4, GMFG, WDR13, CERKL, AIP, KDM6B, IER3, IFI27, GLT8D1, CES1, PRSS12, CYP3A5, PPP1R3E, GLI3, AZIN2, RTL5, CA13, CD14, PDE4D, TRPS1, RORA, BGN, GXYLT2, IGFBP6, B3GALT4, NCALD, NR4A1, LIMS2, MAPK11, UBALD2, CHST12, RGS10, TPGS1, ETS1, S100A3, LRATD1, GRK4, TBX15, MLLT6, MASP1, TPRA1, CHPT1, TNFAIP6, S100A2, CRABP2, ZFHX3, TCF25, IFT46, MICAL1, MRPL24, ZC3H12D, NGEF, ZBTB20, ABHD14A, MKX, NUDT18, MAPKAPK2, TYK2, FAS, ACAN, S100A4, ECHDC2, PLAGL1, SGK1, RGCC, SLC10A7, UTS2B, RAET1E, SYCP2, BHLHE40, ZNF487, CDHR3, GJC2, STK38, ADCK5, FERMT3, KRABD1, RHOB, TLCD2, BST1, EML6, SLIT3, SERPINB6, CRIP1, NTN4, CEBPD, INPP5E, PTPRM, POLD4, PER2, EPB41L3, SULT1B1, TNFRSF25, HAGH, RAD23A, SLC46A3, REV3L, TET2, PTPRB, CHST14, SSBP4, HMGCL, HDAC10, ANXA4, UXT, WDR45, CDH13, PAF1, KLF17, FOSL2, PTGR3, HRCT1, BBIP1, APOD, SCUBE2, OSR2, TMEM117, FIBIN, CMTM3, TNFAIP2, FOXP2, SOAT2, GSAP, MED15, PMP22, VPS28, OPRL1, AKR1E2, AIFM2, TRIM38, HHIPL2, KIRREL1, FAIM, HOXA6, RBMS3, SLC25A16, THRB, HOXB7, HCLS1, CCDC50, HOXA10, KLHL35, GPR85, GABPB2, ASXL1, MEIS2, RASSF9, CYP2E1, RSRP1, COMMD3, SUCLG1, NFIA, PCDH9, CRYZL1, SYCP3, AP4B1, TIFA, CASP8, TMC7, EGR3, MICALL2, ZNF584, LUM, AOPEP, HRH1, PCOLCE, PLLP, C16orf95, MXRA5, DAPK2, VPS11, RILPL2, HOXD4, SPATA18, IL1RAP, CDC42BPA, NCF2, NFKB2, TECPR1, NRBP2, PLXND1, FOXP1, OAF, SPACA6, SPTLC3, DYRK4, CASP1, PEX6, AKR1C2, TMEM109, CPNE8, COL5A2, RBM3, CES2, C1S, SLC38A5, PDZRN3, ALDH1L2, WFDC3, FLRT3, CPM, CXCL2, ZNF703, UGGT2, RARRES1, CST3, COL7A1, LIME1, OLFML1, ZFP36, MZT2B, ZBTB42, PLIN2, PKP1, TRAK1, DMTN, PPIC, CDC42EP2, NFKBIA, MRPL40, DEPP1, CDC42EP4, STMN2, SDSL, LEPR, ZNF436, CPT1A, CFAP157, SIM2, RNF217, MICOS13, PGR, C1R, ARHGAP20, GBP5, TAFA2, RHOU, DYNLT5, CAVIN2, PTEN, ZNF823, PSMD9, DYNLT2B, IFI16, HPSE, FMOD, EMCN, CDKN2A, MT1A, PHF2, ZNF83, GABRE, EGR1, ACADVL, RAB40B, CD55, CALCOCO1, GUCY1B1, TNXB, TMEM204, LY6G5C, EBF1, S100A11, KITLG, LAMA2, PROS1, TREX1, DCDC2B, ACYP1, HOXD8, SPON2, CFAP300, HIC1, SUSD6, HOXA4, HLX, SPHKAP, IGFBP5, BTG3, ZFYVE19, DCN, DENND2D, PRSS23, PEAR1, PARVB, ZNF596, ATP6V0E2, A4GALT, PRIMPOL, GRID1, ARHGAP31, FCMR, ADGRA2, MSL3, TMSB4X, S100A13, F3, BMP2, SENP7, RHD, ME1, ADGRD1, EDA2R, DEMA1, CSRNP1, AKAP19, ARHGEF1, NBPF15, STK39, RELL1, PRDM1, FLNB, ANGPTL2, ANKMY1, BCORL1, KLF4, RPS6KA5, PHLDA3, KLHDC8B, PLCD3, HOXA1, SPEF2, GCNT1, SPATA20, NR3C2, DAAM2, VAX2, ANKRD36C, ARRDC3, COL17A1, GRN, CHRD, FOXK1, TNFSF4, CUL9, ACAT1, ANKRD29, ARL10, PDK4, ZNF546, USP3, IER5, CCN4, CDH4, C12orf56, ADAM33, MSH5, KAZALD1, KIFAP3, EPSTI1, ITGB7, ZNF70, ALX4, FLI1, ATXN1, IAH1, ENKD1, CARD16, HTRA3, AKR1C3, WNT9A, MEOX2, CEP290, GYPC, MESP1, AGAP3, KCNJ8, UCN2, ATP6V1B1, TNS2, MIDEAS, RUNX2, PIGP, R3HDM2, STK10, VPS16, ZNF524, DCHS1, RALGDS, GGT5, ME3, ADAMTS5, ITGA1, D2HGDH, TRIM7, TWIST1, TMSB10, HOXA11, CCL2, YJU2B, OXSM, S100A6, HOXB9, RNF103-CHMP3, HOXD9, SYBU, METTL27, C16orf86, COLGALT1, KLF10, EPHB3, ADCY4, NAA38, RRAD, COQ6, CBX8, REEP4, ACSS1, DUSP7, PROCR, RGL1, ST3GAL1, IHO1, FES, PLCB1, CDKN2B, SLC35D2, GAS1, SERP2, VPS37B, YAF2, SETBP1, APOBEC3C, ABCA4, C4orf33, S100A10, ABCB8, SLC35F6, HOXA9, PDGFRB, POSTN, NETO2, GLRB, ST3GAL4, NCAM1, CAPS, FBXO4, ISLR, HOXD3, CPNE2, RHOJ, PYGO1, MFAP5, PLD1, SLC66A2, MICALL1, NUDT19, DIP2A, IL6R, CDC25B, OLFML3, CHD3, ELMOD3, NSMAF, AFAP1L1, NNT, SAMD5, MPG, FAM20A, ZBTB22, TSHZ1, CXCL1, PITX1, CORO6, L3HYPDH, GFRA1, FOXC1, IRF1, XPC, AKR7A2, COLEC12, CCN2, EPHB1, VXN, PLK3, MIMS2, RNF152, MID2, LIMCH1, C1QTNF1
Column: elife-71624-supp3.xlsx-Temporarily_upregulated-Gene

Genes (747): MSC, IFI16, IL1RAP, TSLIG3C, RNF152, C12orf56, UTS2B, PRELP, KLF10, ZNF596, ZFAND2B, ORAI3, KIRREL1, HOXA5, KCNE4, CNPY4, TNFAIP3, SYTL4, MEOX2, TRAK1, NAA38, ARHGAP6, TMEM220, RPS6KA5, ZNF524, PDZRN3, ARHGDIB, CRYZL1, LAMB1, NUPR1, CACNB3, AGAP3, TPPP3, ANGPTL2, LAPTM5, KIAA1217, PRIMPOL, DMTN, LIN37, CPS1, RWDD2B, IFT46, DERA, NBPF20, TRIM7, CHST3, HR, ZNF703, ADGRD1, ARHGAP20, TDRD9, PLSCR4, EGR1, FRS3, RHOU, LRRC17, SPEF2, LUM, CRYBG1, S100A3, GAS1, NSMAF, SAMD5, TNFAIP6, ADGRA2, RCCD1, STOM, KLF4, CDC25B, LOC122539214, CHD3, ACADS, C1R, KLF17, ETFB, CLEC3B, APLN, HOXD3, PLLP, GSN, ZBTB20, WNT9A, TMSB10, MATCAP2, ZMAT5, PROCR, SLC10A7, AKIP1, MT1A, NCKAP5, KLHL35, DHRS4L2, A4GALT, PHF2, GPAT2, TYK2, PKP1, NGEF, ZFYVE19, ERI2, ACTR1B, NFKBIZ, GP1BB, BAHCC1, TPRA1, IFT88, IGFBP6, HOXD8, SDSL, NCALD, PRSS12, PID1, LAMA2, IFI30, SMPDL3A, EOLA1, TLE5, SMIM43, FAM20A, VXN, HHIPL2, BGN, TMEM204, TAFA2, CCL2, FLRT2, IER5, RAPGEF3, MFAP5, TNXB, TRIM69, MIMS2, SENP7, CCN4, KIFAP3, PDP1, SPACA6, S100A4, INPP5E, TNFRSF25, NFE2L2, ACYP1, NFATC2, ZNF75D, MICALL1, FAM89A, GRN, BRF2, SUCLG1, EEF1AKMT1, BST1, FOSB, SNAPIN, HIC1, GJC2, HOXD4, C1S, LCAT, GSS, CRIP1, POSTN, ACAN, TWIST1, FOXP2, SPTLC3, CCN3, UCN2, AIP, RUNX2, HOXA10, ASXL1, LRRC23, EPHB1, SEPTIN6, ZBTB42, PCED1A, LY96, TNFRSF14, CCNH, LEPR, L3HYPDH, OLFML1, D2HGDH, PITX1, ADAM33, HDAC10, DHRS4, SGK1, PENK, TMC7, BOC, CHST14, APOBEC3C, PLK3, UXT, F8, CASP8, IFI27, CDC42BPA, RSPO3, PTGR3, RARRES1, SOAT2, CUL9, KDM6B, RAD23A, KCTD12, ARHGAP31, ANKRD36C, ANXA2R, MIDEAS, PMP22, FLNB, NFKB1, TNFAIP2, FLI1, GRID1, CXCL6, PALLD, PLCB1, CEP290, FEZ1, VPS37B, PLA2G4A, DPT, ROM1, YAF2, EPSTI1, S100A6, CALCOCO1, NR3C2, RAB40B, ABTB1, PDCD4, HTRA3, CDHR3, SPHKAP, PCDH9, EPHB3, MAPKAPK2, AOPEP, CAPS2, GIMAP2, SLC46A3, S100A16, AKAP19, HEMK1, CHPT1, ARL10, COL5A2, MCUB, RGL1, FOXP1, ACADVL, VAX2, STK10, HOXB7, NUDT18, TBX15, IGFBP5, CFAP44, LRCH1, CMTM3, PGR, PHLDA1, RHD, HLX, TNFSF4, POLD4, CHST11, ZNF343, GUCY1B1, CORO6, C4orf33, CA13, PLIN2, LY6G5C, CFAP300, AZIN2, DIP2A, SP9, PLCD1, PTHLH, BAZ1A, GABPB2, STMN2, ADGRG6, HRCT1, ETS1, GYPC, TRPS1, CATSPERT, CXCL1, STK32B, RHOJ, STX11, B3GALT4, PDGFC, FOXK1, UBALD2, COL17A1, CCN2, CRABP2, TMEM117, PPP1R3E, WDR13, WDR45, PLCE1, C1QTNF1, MLLT3, AKR1C2, PTPRM, CYP2E1, GLRB, ZBTB22, CDC42EP4, IER3, BMP1, PLD1, DEPP1, APOBEC3G, EPHA4, EMCN, ARHGEF1, HMGCL, TUSC1, CAVIN2, FERMT3, FER, TLCD2, NFKBIA, STAT2, HOXA9, ZC3H12D, HSBP1L1, ZNF546, NMI, OXSM, ARRDC2, ST3GAL4, MXRA5, ZNF624, SULT1B1, NTN4, MASP1, FBXO4, APCDD1, PEAR1, PLEKHG5, IFT38, CHCHD2, GLI3, TET2, HOXA6, COMMD3-BMI1, TSHZ2, RGCC, VPS16, ZNF436, SPATA20, TMEM14A, ANKMY1, ZNF438, XPA, AKR7A2, MESP1, COLEC12, IDH3A, LIPC, ATXN1, HOXB4, BMI1, GXYLT2, DNAI4, CDKN2A, S100A11, JOSD1, CASP10, CAMK2A, SLC35F6, NCAM1, PYGO1, TIFA, ADAM32, LIME1, FLRT3, RFTN2, ACAP3, CES2, RGS11, PPIC, CD55, ATP6V1B1, PTRH1, TREX1, GBP5, CSDC2, MICAL1, STK39, GSC, USP3, MOCS2, KCNJ8, REEP4, OLFML3, FAS, ENKD1, FMOD, RASSF9, TMEM106C, LIMS2, CSRNP1, B3GALT2, ZNF823, BLOC1S1, BTBD19, SUSD6, C16orf86, ZNF584, PDGFRB, COBLL1, FZD1, SH3BP4, SETBP1, HOXA4, CCDC50, HOXA11, KLF5, BCL3, MRPL40, F3, IRF1, NETO2, MED15, ALX4, SPOP, CXCL3, FAM228B, WDFY4, ACSS1, DYNLT2B, FAM50A, CAPS, NPHP4, SZT2, GPR39, ARRDC3, ITGA1, IL6R, VPS11, ADCY4, DAAM2, ANXA4, PLCD3, GASK1B, FCMR, EHD3, HAND1, SCUBE2, KLHL22, ZFP36, RGS10, TCF25, NID2, DCHS1, RORA, METTL27, TPGS1, CHST12, DYRK4, RSRP1, PLK2, GFRA1, ACAT1, PRR14, SSBP4, CXCL2, HOXA3, SMYD2, EML3, APOD, WFDC3, B9D2, COL3A1, LURAP1L, HOXA1, HHAT, S100A5, ME1, CPNE2, S100A2, GGH, PAX8, AKR1C1, DENND2A, DOK6, RGS20, GRK5, IL31RA, INSYN2A, UGGT2, ABHD14A, SYBU, ZSWIM8, ACVR1, CERKL, PEX6, ST3GAL1, OSR2, OAF, NR4A1, COLGALT1, MLLT6, FAM24B, WNT3, COQ6, IRF2BP2, CPM, ALDH1L2, PBX4, GMFG, DENND2D, SYCP3, PCOLCE, OPRL1, CBX8, SEPTIN5, GADD45B, SLC38A5, TRIM38, OSCP1, APMAP, CEP126, MZT2B, AKR1E2, NFKB2, NUDT19, GPR85, R3HDM2, CDC42EP5, ZNF385D, EBF1, CD302, SEC16B, LRATD1, RTL5, JUNB, ADCK5, TNS2, PLGRKT, PTPDC1, NCF2, KMT5A, HOXA2, PRDM1, ANKH, ELAPOR1, BHLHE40, ATG16L2, PHLDA3, HPSE, ISLR, SLC25A16, RHOB, EMX2, HOXD9, RALGDS, COMMD3, PTH1R, KRABD1, EGR3, CYP3A5, HOXA7, TBX1, CASP1, BCORL1, ZNF487, TMEM109, KAZALD1, ZFPM2, CD14, MPG, ATP6V0E2, PLAGL1, SLC35D2, RBM3, CFAP157, MICOS13, NFATC1, EMP2, RRAD, RAET1E, PTPRB, TMSB4X, SLC12A6, CPT1A, ZMAT3, MMP19, SPATA18, FIBIN, MID2, PER2, GABRE, EPB41L3, LGALS3, RILPL2, BBIP1, MRPL24, INCA1, HEXA, FES, LAMA3, THRB, KLF9, HYLS1, DYNLT5, SYCP2, EXOC1, BMP2, MLKL, VPS28, CDC42EP2, INAFM1, NDUFAF3, TNFRSF19, NOG, MTURN, RBMS3, SLIT3, S100A10, EDA2R, SGMS2, ECHDC2, NNT, AFAP1L1, RNF217, NACAD, EML6, PI16, ITGA4, FOSL2, CEBPD, SPHK1, XPC, ZC3H6, ZNF70, GGT5, SPESP1, HOXA13, SIM2, PARVB, MAPK11, CTDSP1, FOS, LY6E, PAF1, C16orf95, DEMA1, MSH5, TM9SF1, PLXND1, TSHZ1, HRH1, DCDC2B, ITGB7, ADAMTS5, CEACAM19, PDK4, CRTAP, CTSK, MSL3, SPRED2, STK38, CDKN2B, BTG3, AKR1C3, ABCB8, CPNE8, ELMOD3, AP4B1, PTEN, MICALL2, SERPINB6, MAST2, SERP2, CARD16, HAGH, SPON2, MKX, PSMD9, CDH13, ME3, ZNF688, PROS1, ANKRD44, AIFM2, CDH4, CES1, RELL1, NFIA, TECPR1, NBPF15, SNCG, FAAP24, HOXB9, FBXW5, KLF7, INPP1, C15orf61, FAIM, ABCA4, CHRD, PDE4D, RAI1, S100A13, KITLG, RNF103-CHMP3, DCN, EEIG2, ZFHX3, CST3, ANKRD29, YJU2B, PRSS23, GRK4, COL7A1, IAH1, PIGP, DUSP7, SLC66A2, GSAP, GLT8D1, NRBP2, CREB5, REV3L, KLHDC8B, GCNT1, ZNF83, LIMCH1, MEIS2, IRAK3, DAPK2, FXYD5, HCLS1, SH3BP5, FOXC1, IHO1
Column: elife-71624-supp3.xlsx-Temporarily_upregulated-ID

Paper: PMC9023058 (part 2 of 3)
